Paper: PMC10831815 (part 2 of 3)
Source: Rummagene, which extracts columns of genes from supplementary tables. Genes are given as human symbols even where the study used another organism, and not in the table's order.

Column: mmc3.xlsx-Sheet1-GeneName
Genes (2435): A1BG, AADAT, AAMDC, ABCB1, ABCC2, ABCC6, ABCC9, ABHD12, ABHD14A, ABHD16B, ABHD17A, ABHD18, ABHD8, ABO, ABTB2, ACAD11, ACADL, ACADS, ACAN, ACER2, ACOT4, ACOT6, ACOX2, ACP2, ACP3, ACP5, ACR, ACSM3, ACTB, ACTC1, ACVR1C, ADAM11, ADAM12, ADAM22, ADAM8, ADAMDEC1, ADAMTS1, ADAMTS10, ADAMTS13, ADAMTS14, ADAMTS18, ADAMTS6, ADAMTS9, ADAP1, ADAT3, ADCY2, ADCY4, ADCY5, ADCY6, ADCYAP1R1, ADGRA2, ADGRA3, ADGRF5, ADGRG6, ADGRL2, ADORA1, AFAP1L2, AFDN, AFF2, AGAP1, AGAP5, AGAP6, AGBL3, AGK, AGPAT2, AGTRAP, AHRR, AIF1, AIF1L, AIM2, AJUBA, AK8, AKAP10, AKAP6, AKR1A1, AKR1B1, ALDH1L2, ALDOA, ALKBH7, ALOX12, ALOX5AP, ALPK2, ALPK3, ALS2CL, ALX3, ALX4, AMDHD1, AMDHD2, AMIGO2, AMOTL2, AMPH, AMT, AMY2B, ANAPC11, ANGPT1, ANGPT4, ANGPTL5, ANGPTL7, ANGPTL8, ANKRD22, ANKRD23, ANKRD26, ANKRD34A, ANKRD36B, ANKRD9, ANLN, ANO1, ANO2, ANO8, ANTKMT, ANTXR1, ANXA2, ANXA3, AOAH, AOC2, AOC3, AP1B1, AP1S1, AP2S1, APBB2, APBB3, APOBEC3A, APOBR, APOC1, APOE, APRT, AQP7, ARAP3, ARC, ARF5, ARFGEF2, ARHGAP20, ARHGAP23, ARHGAP29, ARHGAP30, ARHGAP32, ARHGAP33, ARHGAP42, ARHGAP45, ARHGDIA, ARHGDIB, ARHGEF10, ARHGEF12, ARHGEF15, ARHGEF17, ARHGEF28, ARHGEF37, ARK2C, ARL10, ARL15, ARL2, ARL6IP4, ARMCX4, ARNT2, ARPC1B, ARPC3, ARPC4, ARR3, ARRB2, ARSI, ARSJ, ARTN, ARVCF, ASCL2, ASGR1, ASGR2, ASIP, ASPA, ASPDH, ATAD5, ATF5, ATG101, ATG2B, ATG7, ATG9B, ATN1, ATOX1, ATP10A, ATP10D, ATP11A, ATP1A2, ATP1B2, ATP2A1, ATP5F1D, ATP5F1E, ATP5MC1, ATP5ME, ATP5MF, ATP5MG, ATP5MJ, ATP5MK, ATP5PD, ATP5PO, ATP6AP1, ATP6V0B, ATP6V0C, ATP6V0D1, ATP6V0D2, ATP6V0E1, ATP6V0E2, ATP6V1B1, ATP6V1C2, ATP6V1F, ATP7B, ATP8B1, ATP8B3, AURKAIP1, AVIL, AVPI1, AVPR1A, AXIN2, AZU1, B3GALT4, B3GNT7, B3GNT8, BACC1, BAD, BAG1, BAHCC1, BAIAP2, BAIAP2L1, BAIAP2L2, BAK1, BARD1, BATF, BATF2, BAZ2A, BBLN, BCAP31, BCL2A1, BCL7C, BCOR, BEND7, BEST4, BID, BIRC5, BIRC6, BIRC7, BLOC1S1, BLTP1, BLVRA, BLVRB, BMP4, BMP5, BMP6, BMP8A, BMP8B, BMPR1A, BMX, BOC, BORCS6, BRI3, BRMS1, BRSK2, BSN, BST2, BTAF1, BTBD19, BTC, BTN2A1, BTNL9, C12orf57, C15orf62, C19orf38, C19orf53, C19orf81, C1QA, C1QB, C1QC, C1QTNF4, C1orf115, C1orf122, C1orf162, C1orf50, C2, C20orf203, C2CD3, C2CD4B, C3, C3AR1, C3orf52, C5AR1, C6, C6orf141, C7, C7orf57, CA11, CA3, CABP1, CACHD1, CACNA1A, CACNA1C, CACNA1D, CACNA1H, CACNA1S, CACNA2D1, CACNB1, CACNB2, CALCRL, CALHM6, CALM3, CALML6, CAMK1G, CAMP, CAND2, CAP2, CAPG, CAPN11, CAPN12, CARD10, CARD16, CARD9, CARNS1, CASKIN2, CASQ2, CATIP, CATSPER1, CAVIN3, CAVIN4, CBR3, CCDC106, CCDC116, CCDC12, CCDC124, CCDC126, CCDC14, CCDC146, CCDC152, CCDC167, CCDC17, CCDC191, CCDC3, CCDC39, CCDC68, CCDC85A, CCDC85B, CCL13, CCL16, CCL17, CCL18, CCL19, CCL2, CCL21, CCL23, CCL3, CCL4, CCL5, CCL7, CCL8, CCM2L, CCN5, CCNL2, CCNQ, CCR5, CCRL2, CD14, CD163, CD177, CD180, CD2, CD300A, CD300E, CD300LB, CD300LF, CD300LG, CD33, CD37, CD3D, CD3E, CD48, CD52, CD6, CD63, CD68, CD7, CD72, CD74, CD83, CD86, CD8B, CDC14A, CDC14B, CDC34, CDC42EP5, CDH11, CDH13, CDH2, CDH24, CDH3, CDH5, CDH6, CDHR4, CDHR5, CDK17, CDK5R1, CDK8, CDKL5, CDKN2A, CDSN, CEACAM19, CEACAM21, CEACAM3, CEACAM4, CEBPA, CEBPB, CEBPD, CEBPE, CEL, CELSR2, CELSR3, CEMIP, CENPB, CENPK, CENPM, CEP152, CEP72, CEP97, CES1, CFAP44, CFAP69, CFD, CFP, CHAD, CHCHD1, CHCHD10, CHCHD2, CHCHD5, CHCHD6, CHD5, CHD6, CHD7, CHI3L2, CHID1, CHLSN, CHMP2A, CHMP4A, CHMP6, CHRNB2, CHRNG, CHST13, CIB1, CIMAP1B, CINP, CIRSR, CISD3, CKB, CKLF, CKMT2, CKS2, CLCN1, CLCN2, CLDN15, CLDN18, CLDN23, CLEC10A, CLEC12A, CLEC1A, CLEC2B, CLEC3B, CLEC4E, CLEC5A, CLEC9A, CLIC1, CLIC5, CLN6, CLPP, CLTA, CLTB, CLTCL1, CMA1, CMKLR1, CMTM1, CMTM7, CMTM8, CMYA5, CNFN, CNPY3, CNR1, CNTN1, CNTN3, CNTNAP1, CNTNAP3B, COA3, COA8, COBLL1, COL10A1, COL11A1, COL11A2, COL12A1, COL13A1, COL15A1, COL17A1, COL21A1, COL22A1, COL24A1, COL25A1, COL27A1, COL2A1, COL4A1, COL4A2, COL4A3, COL4A5, COL4A6, COL5A3, COL7A1, COL8A1, COMMD1, COMMD6, COMMD7, COMMD9, COMTD1, COPE, COPRS, COPS9, CORO1A, CORO6, CORO7, COTL1, COX14, COX4I1, COX5A, COX5B, COX6B1, COX6C, COX7A2, COX7B, COX8A, COXFA4L3, CPB1, CPE, CPNE8, CPNE9, CPVL, CRAMP1, CREBZF, CREG1, CRHR2, CRIM1, CRIP1, CRISPLD1, CRTAC1, CRY1, CRYBB1, CSAD, CSDC2, CSMD2, CSRNP3, CST3, CST6, CST7, CSTA, CSTB, CTLA4, CTNND1, CTSB, CTSD, CTSG, CTSH, CTSL, CTSW, CTSZ, CTTNBP2, CTU1, CUBN, CUTA, CXCL10, CXCL16, CXCL8, CXCR4, CYBA, CYBB, CYGB, CYP26B1, CYP27A1, CYP2A6, CYP2D6, CYP2D7, CYP2E1, CYP2F1, CYP2S1, CYP4X1, CYSLTR2, CYTH4, DAAM2, DAB2IP, DACH1, DACT1, DBF4B, DBH, DBI, DCAF1, DCDC2B, DCHS1, DCLK2, DCST1, DCST2, DCXR, DDR2, DDT, DDX28, DEDD2, DEF6, DEFB1, DEFB124, DENND2C, DENND2D, DEXI, DGCR6L, DGKD, DHDH, DHH, DHRS3, DHRS4L2, DHRS9, DHX35, DIP2A, DIRAS3, DIXDC1, DKK2, DLEC1, DLG5, DLGAP3, DLL1, DLL4, DLX3, DLX4, DLX5, DLX6, DMD, DMPK, DMTF1, DMWD, DNA2, DNAH1, DNAH10, DNAH11, DNAH17, DNAH2, DNAJB4, DNAJC5B, DNAJC6, DNASE2, DNHD1, DNLZ, DNMT3B, DNPH1, DOC2B, DOCK1, DOCK3, DOCK6, DOCK9, DOHH, DOK1, DOK2, DOK6, DOP1A, DPEP2, DPF3, DPM2, DPM3, DPP7, DPY19L2, DRC10, DRC2, DRICH1, DRP2, DSP, DTX1, DTX3, DUOX1, DUOX2, DUSP2, DUSP23, DUSP8, DYNC1I1, DYNC2H1, DYNLRB1, DYNLT4, E2F5, E2F7, EBF2, EBP, ECHDC3, ECHS1, ECI1, ECM2, ECT2, EDA2R, EDF1, EDIL3, EDN1, EDNRA, EEF1D, EFCAB13, EFCAB3, EFHD1, EFHD2, EFNB2, EGF, EGFL8, EGFR, EIF3G, EIF3K, EIF4EBP1, EIF4EBP3, EIF5A, ELK3, ELOB, EMC3, EMC9, EME2, EMG1, EMILIN2, EMILIN3, EML6, EMP3, EN1, ENDOG, ENHO, ENPEP, ENPP1, ENTHD1, ENTPD2, ENTPD3, ENTREP1, EPB41L4A, EPB41L5, EPC1, EPHA2, EPHA3, EPHA4, ERCC5, ERG, ERICH4, ERN1, ERP29, ERV3-1, ESAM, ETFB, ETV2, EVA1B, EVC, EXOSC4, EXTL1, EZR, F12, FAAP20, FABP3, FABP5, FAH, FAM110A, FAM13A, FAM13C, FAM156A, FAM171B, FAM174C, FAM186B, FAM20C, FAM241A, FAM3B, FAM76B, FAT1, FAT4, FAU, FBP1, FBXL15, FBXL16, FBXL22, FBXO3, FCER1G, FCGR1A, FCGR2A, FCGR2B, FCGR3A, FCGRT, FCN1, FDX2, FERMT3, FGF2, FGF9, FGFR3, FHOD3, FIGN, FILIP1L, FIS1, FKBP2, FKBP8, FLG, FLRT1, FLT4, FNBP4, FNDC10, FOLR2, FOLR3, FOXC2, FOXF1, FPGS, FPR1, FRAS1, FRY, FRZB, FSCN2, FTH1, FTL, FUCA1, FUOM, FUT7, FXYD2, FXYD5, FZD4, FZD6, G6PD, GABARAP, GABBR1, GABRA4, GABRB2, GABRE, GADD45G, GADD45GIP1, GAL, GALK1, GALNT14, GALNT3, GALNT6, GAPDH, GAPDHS, GARIN1A, GARNL3, GARRE1, GATA2, GATD3, GCHFR, GCKR, GCNA, GCNT3, GDF15, GDPD2, GDPD3, GET3, GFER, GFRA1, GFRA2, GGTA1, GHR, GIPR, GLA, GLCCI1, GLI2, GLIPR2, GLIS1, GLMP, GLRB, GLS2, GLT1D1, GM2A, GMFG, GMPR, GNA15, GNAT2, GNB3, GNGT2, GNRH1, GOLGA8A, GP1BA, GPAM, GPATCH8, GPC2, GPIHBP1, GPM6B, GPNMB, GPR137C, GPR142, GPR143, GPR150, GPR17, GPR173, GPR176, GPR20, GPR75, GPR88, GPRASP1, GPSM3, GPT, GPX1, GPX3, GPX4, GRAMD1C, GRAMD2A, GRIA1, GRIA3, GRID1, GRID2IP, GRIK3, GRIN2C, GRIN3B, GRIP2, GRK6, GRM2, GRN, GSDMB, GSE1, GSTO1, GSTP1, GSTZ1, GTF3A, GTF3C6, GTSF1, GUCY1A1, GUCY1A2, GULP1, GYPC, GZMA, GZMB, GZMH, GZMK, GZMM, H1-10, H1-2, H2AC8, H2AJ, H2AX, HAAO, HACD2, HACE1, HAGHL, HAMP, HAPLN1, HAS2, HAS3, HAVCR2, HCAR3, HCFC1R1, HCN2, HCN3, HCST, HECTD2, HECTD4, HEG1, HERC1, HERC3, HES6, HEXA, HEXB, HEY2, HID1, HIF1A, HIF3A, HIGD2A, HINT2, HIP1, HIP1R, HIVEP1, HLA-A, HLA-B, HLA-C, HLA-DMA, HLA-DMB, HLA-DOA, HLA-DPA1, HLA-DPB1, HLA-DQA2, HLA-DQB1, HLA-DQB2, HLA-DRA, HLA-DRB1, HLA-G, HLF, HM13, HMCN1, HMGA1, HMOX1, HNRNPH2, HNRNPU, HOMER1, HOMER3, HOOK2, HOXA13, HOXA2, HOXA6, HOXB3, HOXC8, HOXD3, HOXD4, HPGDS, HPSE2, HPX, HRC, HRK, HRNR, HS1BP3, HS3ST2, HSD11B2, HSD17B10, HSD17B14, HSPA12A, HSPA4L, HSPBP1, HSPG2, HTR1B, HTRA3, HYDIN, IBSP, ICAM4, ICOS, IER5L, IFI27, IFI27L2, IFI30, IFI35, IFI6, IFITM10, IFNE, IFT81, IGDCC4, IGF1R, IGF2, IGFBP6, IGFLR1, IGFN1, IGSF9B, IHO1, IKZF4, IL18, IL1RAP, IL1RN, IL2RG, IL33, IL36RN, IL4I1, INHBA, INHBB, INPP5E, INSC, INSRR, INTS6L, INTU, IQGAP3, IRAG1, ISG15, ISOC2, ITGA10, ITGA11, ITGA7, ITGA8, ITGB2, ITGB4, ITIH4, ITLN1, ITM2A, ITPR1, ITPR3, ITPRID2, IZUMO1, JAG1, JAG2, JAKMIP3, JAML, JOSD2, JPH2, JPT1, JRK, JUND, KALRN, KAT2A, KBTBD7, KCNA5, KCNAB3, KCNB1, KCNF1, KCNH1, KCNIP2, KCNJ5, KCNJ6, KCNK15, KCNN3, KCNQ1, KCNQ4, KCNQ5, KCNT1, KCNT2, KCTD15, KCTD17, KDM5D, KDM6A, KDR, KIAA0930, KIAA1549, KIAA1549L, KIAA1671, KIDINS220, KIF18B, KIF23, KIF26A, KIF5A, KIRREL1, KL, KLF1, KLF15, KLF16, KLF7, KLF8, KLHDC1, KLHDC7B, KLHL20, KLHL29, KLHL3, KLK1, KLK4, KLRB1, KMT2C, KMT2E, KRT14, KRTCAP2, KRTCAP3, KSR1, L3MBTL1, LAD1, LAGE3, LAMA2, LAMA3, LAMA5, LAMTOR1, LAMTOR2, LAMTOR4, LAPTM5, LAT2, LCA5, LCA5L, LCAT, LCK, LCN10, LCP1, LDB2, LDB3, LDHC, LDLRAD2, LDLRAD3, LENG1, LENG8, LGALS1, LGALS2, LGALS3, LGALS9, LGMN, LGR6, LHB, LHPP, LHX4, LHX6, LIFR, LILRA2, LILRA3, LILRA4, LILRA5, LILRB3, LILRB4, LINGO3, LITAF, LMLN, LMO7, LOXHD1, LPIN3, LRATD2, LRCH3, LRFN5, LRIG3, LRMDA, LRP4, LRP5, LRP6, LRRC1, LRRC10B, LRRC25, LRRC40, LRRC4B, LRRC4C, LRRC61, LRRC66, LRRN1, LSM10, LSM2, LSM4, LSM7, LSMEM2, LST1, LTA, LTB, LTC4S, LY6E, LY6G5B, LY6H, LY86, LY9, LY96, LYL1, LZTS1, MAB21L3, MACF1, MAD1L1, MAD2L2, MAF1, MAGI1, MAGI3, MAMDC4, MAMLD1, MAN2B1, MANEA, MANF, MAP1B, MAP2, MAP2K2, MAP3K12, MAP4K3, MAPK4, MAPK8, MAPK8IP3, MAPKAPK3, MARCO, MARS2, MASP2, MAST4, MATCAP1, MATCAP2, MATK, MATN3, MAU2, MBD3, MBLAC2, MBTD1, MCAM, MCAT, MCC, MCEMP1, MCF2L, MCOLN1, MCRIP1, MCRIP2, MCTS2, MDN1, MECOM, MED12, MED13L, MED18, MEGF10, MEI1, MEIS2, MEOX2, MESP1, METRN, METRNL, METTL26, METTL3, MFAP3L, MFSD12, MGAT1, MGAT3, MGAT5B, MGMT, MICAL3, MICOS10, MICOS13, MICU3, MIDEAS, MIEN1, MILR1, MINAR1, MIPOL1, MKX, MLLT10, MMP1, MMP13, MMP23B, MMP3, MMP9, MMRN2, MOBP, MOV10L1, MOXD1, MPDU1, MPDZ, MPEG1, MPHOSPH9, MPND, MPP1, MPP2, MPP3, MPST, MPZL2, MRC1, MRPL11, MRPL12, MRPL14, MRPL21, MRPL23, MRPL24, MRPL27, MRPL28, MRPL4, MRPL40, MRPL41, MRPL51, MRPL52, MRPL53, MRPL54, MRPL57, MRPS11, MRPS12, MRPS15, MRPS17, MRPS18A, MRPS34, MRTO4, MS4A4A, MS4A6A, MSANTD2, MSRB2, MSRB3, MST1R, MT1F, MT1G, MT1H, MTBP, MTCL2, MTFP1, MTLN, MTMR11, MTUS2, MTX1, MUC12, MUC5B, MUC6, MYBL2, MYCBPAP, MYCN, MYDGF, MYH1, MYH11, MYH7B, MYH8, MYL6, MYLK, MYO15A, MYO15B, MYO18A, MYO18B, MYO1B, MYO1G, MYO1H, MYO5C, MYO6, MYO7B, MYOCD, MYOF, MYOM1, MYOM3, MYRF, MYRIP, MYSM1, MZB1, MZT2A, MZT2B, NAA38, NAALAD2, NANS, NAP1L3, NAV3, NAXE, NBL1, NBPF10, NBPF14, NBPF15, NBPF9, NCF1, NCF4, NCKAP1, NCKAP5, NCR3, NCR3LG1, NDNF, NDUFA1, NDUFA11, NDUFA13, NDUFA2, NDUFA3, NDUFAB1, NDUFAF8, NDUFB1, NDUFB10, NDUFB11, NDUFB2, NDUFB7, NDUFB9, NDUFC2, NDUFS3, NDUFS5, NDUFS6, NDUFS7, NDUFS8, NDUFV2, NEB, NEDD4, NEDD8, NEFL, NEIL1, NEK7, NENF, NEU4, NEURL1B, NEURL3, NEXN, NFAM1, NFASC, NFAT5, NFE2, NFKBIB, NFKBIE, NFKBIZ, NHSL2, NICOL1, NINJ1, NIPAL4, NIPSNAP3B, NKD1, NKG7, NKTR, NLGN3, NLRP1, NMB, NME2, NMRAL1, NMRK2, NOP10, NOP53, NOPCHAP1, NOS1AP, NOS3, NOSIP, NOTCH1, NOTCH3, NOTCH4, NPB, NPC2, NPHP4, NPIPB3, NPNT, NPR2, NPR3, NPW, NPY1R, NR1H3, NR2C2, NR2F1, NR2F2, NRBP2, NRK, NRN1, NRXN3, NSMCE1, NT5C, NTAN1, NTF3, NTF4, NTN3, NTN4, NTNG1, NTRK2, NTRK3, NTSR1, NUAK1, NUDT1, NUDT14, NUDT16L1, NUDT18, NUP153, NUPR1, NUTM2D, NUTM2G, NYNRIN, OAS1, OASL, OAZ1, OBSCN, OBSL1, OGFR, OGT, OLFML2A, OPCML, OPN4, ORAI1, ORMDL2, OSCAR, OSGIN1, OTOA, OTOF, OTUD3, OTUD6B, OVGP1, OXLD1, OXT, P2RX4, PABPC1L, PABPC4L, PABPC5, PAEP, PALMD, PAM16, PAN2, PAPPA, PARD3B, PARD6A, PARM1, PARVB, PAWR, PAX8, PBDC1, PCBP3, PCDH1, PCDH10, PCDH17, PCDH19, PCDHB10, PCDHB13, PCDHB14, PCDHB15, PCDHB2, PCDHB4, PCDHB6, PCDHGA10, PCDHGA11, PCDHGA12, PCDHGA4, PCDHGA5, PCDHGA6, PCDHGA7, PCDHGA9, PCDHGB2, PCDHGB3, PCDHGB4, PCDHGB5, PCDHGB6, PCDHGB7, PCDHGC3, PCDHGC4, PCDHGC5, PCK1, PCNX4, PCP4L1, PCSK1N, PDCD1, PDE10A, PDE1C, PDE3A, PDE5A, PDE6G, PDGFRB, PDK4, PDLIM3, PDPK1, PDPR, PDRG1, PDZD2, PDZRN4, PEAR1, PEG10, PELI1, PET100, PEX1, PEX11G, PEX39, PFDN5, PFKFB1, PFN1, PGAM2, PGD, PGLS, PHB1, PHC1, PHF2, PHF8, PHKG1, PHLDB2, PHLPP2, PI15, PIAS3, PIK3C2B, PILRA, PILRB, PIN1, PIR, PITPNM2, PITPNM3, PKD1, PKD1L1, PKD2, PKD2L1, PLA2G15, PLA2G2A, PLA2G2D, PLA2G4B, PLA2G6, PLA2G7, PLAAT4, PLAC9, PLAGL1, PLCB1, PLCB4, PLCE1, PLCG1, PLD3, PLEKHA1, PLEKHA7, PLEKHF1, PLEKHG1, PLEKHG4, PLEKHG5, PLEKHG6, PLEKHH2, PLEKHO1, PLEKHO2, PLIN1, PLN, PLOD2, PLPPR4, PLS3, PLSCR4, PLXNA2, PLXNA3, PLXNA4, PLXNB1, PLXNB3, PMS2, PMVK, PNISR, PNMA6A, PODXL, POFUT2, POGZ, POLD4, POLE4, POLR2F, POLR2I, POLR2J, POLR2L, POMC, POMP, POSTN, PPAN, PPDPF, PPFIA2, PPFIA4, PPIA, PPIF, PPP1CA, PPP1R12B, PPP1R13B, PPP1R13L, PPP1R37, PPP1R3C, PPP1R3G, PPP4C, PPTC7, PRADC1, PRDM11, PRDM16, PRDM5, PRDX1, PRDX5, PRELID1, PREX2, PRG2, PRICKLE4, PRKAA2, PRKD1, PRKG1, PRODH, PROM2, PROSER3, PROX2, PRPF39, PRPH, PRR13, PRR16, PRRT1, PRRT2, PRRT4, PRSS35, PRSS36, PRSS53, PRTG, PRUNE2, PSAP, PSD2, PSENEN, PSMA6, PSMB1, PSMB10, PSMB3, PSMB6, PSMB9, PSMD13, PSME1, PSME2, PSMG3, PSPN, PSTPIP1, PTAFR, PTBP2, PTCH1, PTCH2, PTCRA, PTGDR, PTGDS, PTGER3, PTPMT1, PTPN13, PTPN14, PTPN21, PTPN3, PTPN6, PTPN7, PTPRB, PTPRCAP, PTPRF, PTRH1, PTRHD1, PTTG1, PVALB, PWWP2B, PXDN, PYCARD, PYGM, PZP, QSOX2, RAB20, RAB26, RAB32, RAB42, RABAC1, RAC2, RAD52, RAD54L2, RAI1, RALGAPA2, RANBP17, RANBP3L, RANGRF, RAP1GAP2, RAPGEF3, RAPGEF4, RAPGEF5, RARRES2, RASA2, RASD1, RASGRF2, RBFOX2, RBL2, RBM20, RBM24, RBM26, RBM33, RBM42, RBM44, RBM47, RBP1, RDH5, REC8, RECK, RENBP, RERG, RERGL, RETN, REV3L, REX1BD, RFX8, RGL3, RGL4, RGS10, RGS11, RGS20, RGS5, RGS6, RHBDF1, RHOG, RIC3, RILP, RIPOR3, RNASE1, RNASE2, RNASE6, RNASET2, RNF112, RNF128, RNF130, RNF152, RNF181, RNF207, RNFT1, RNPEPL1, ROMO1, RORA, RPA3, RPL11, RPL12, RPL13, RPL13A, RPL17, RPL18, RPL18A, RPL19, RPL21, RPL22L1, RPL23A, RPL24, RPL27, RPL27A, RPL28, RPL30, RPL32, RPL34, RPL35, RPL35A, RPL36, RPL36A, RPL36AL, RPL37, RPL37A, RPL38, RPL39, RPL39L, RPL7, RPL8, RPL9, RPLP1, RPLP2, RPP25, RPS10, RPS11, RPS12, RPS13, RPS14, RPS15, RPS15A, RPS16, RPS18, RPS19, RPS19BP1, RPS20, RPS21, RPS24, RPS26, RPS27, RPS27A, RPS28, RPS29, RPS3, RPS3A, RPS5, RPS6KA1, RPS8, RPS9, RPUSD1, RRAGD, RRP7A, RSKR, RSPO1, RSPRY1, RTL1, RTN4R, RUNX1T1, RYR2, RYR3, S100A10, S100A11, S100A13, S100A4, S100A6, S100A8, S100A9, S1PR3, S1PR4, SAC3D1, SACS, SARNP, SASH1, SASH3, SAT1, SATB2, SAXO6, SBSN, SBSPON, SCAND1, SCARF1, SCIMP, SCN4A, SCN4B, SCN8A, SCO2, SCUBE1, SCUBE3, SDF2L1, SDHAF1, SDHAF2, SDS, SDSL, SEC16B, SEC31B, SECTM1, SELENOH, SELENOM, SELPLG, SEMA3G, SEMA4G, SEMA5B, SEMA6A, SEMA6D, SERF2, SERINC2, SERINC4, SERPINA1, SERPINB6, SERPINE1, SERTAD1, SERTAD4, SETBP1, SF3B5, SFRP1, SGCE, SGCG, SGIP1, SGK2, SH2D1A, SH3BGRL2, SH3BGRL3, SH3PXD2A, SH3TC2, SHANK1, SHANK3, SHC4, SHPRH, SHROOM2, SHROOM3, SHROOM4, SIGLEC11, SIGLEC14, SIGLEC15, SIGLEC7, SIL1, SIN3B, SIRPB1, SIRPD, SIRPG, SIT1, SIVA1, SKAP1, SLAMF7, SLAMF8, SLAMF9, SLC12A5, SLC13A4, SLC14A1, SLC15A3, SLC16A2, SLC16A3, SLC16A9, SLC23A3, SLC25A27, SLC26A1, SLC29A3, SLC2A10, SLC2A13, SLC34A3, SLC35E2B, SLC35F2, SLC35F6, SLC35G2, SLC39A3, SLC39A5, SLC43A2, SLC44A5, SLC47A2, SLC4A3, SLC4A4, SLC4A7, SLC51B, SLC5A4, SLC5A9, SLC61A1, SLC6A1, SLC6A16, SLC6A3, SLC6A9, SLC7A2, SLC7A7, SLC9A3, SLC9A5, SLCO1C1, SLCO2A1, SLIRP, SLIT1, SLIT2, SLX9, SMAD1, SMAD9, SMARCA1, SMCHD1, SMDT1, SMIM19, SMIM20, SMIM29, SMTNL1, SMURF1, SMYD1, SNAP25, SNED1, SNF8, SNRNP25, SNRPB, SNRPC, SNRPD1, SNRPD2, SNTG2, SNX32, SOD2, SORBS1, SORBS2, SOWAHD, SOX11, SOX13, SOX6, SOX7, SOX9, SP140, SPARCL1, SPATA12, SPATA25, SPATA2L, SPATA31G1, SPC24, SPDYE5, SPEG, SPEN, SPI1, SPIN3, SPIN4, SPINK1, SPINT2, SPP1, SPR, SPRED2, SPRY4, SPTB, SPTBN2, SPTBN5, SQOR, SRGN, SRPK3, SRRM2, SRRM5, SS18L2, SSNA1, SSR4, SSTR1, SSUH2, ST14, ST6GALNAC1, STAC3, STARD10, STARD9, STC1, STEAP4, STK11, STK32C, STK36, STRC, STUM, STX16, STX8, STXBP1, STXBP2, STYXL1, SULT1C4, SULT2B1, SUMF2, SUN1, SURF1, SURF2, SUSD3, SUSD5, SVIL, SYBU, SYCE1L, SYCP2, SYCP2L, SYK, SYNE1, SYNE2, SYNE3, SYNGAP1, SYNGR2, SYT15, SYT2, SYTL2, SZT2, TAC4, TACO1, TACR1, TACR2, TAF1, TAF10, TAF1C, TAF2, TAF4B, TAGLN2, TAL1, TALDO1, TANC1, TARP, TAS1R3, TAS2R5, TBC1D8B, TBX15, TBX18, TBX2, TBX3, TBXAS1, TCF7L1, TCIM, TCN2, TDRD10, TEAD1, TEAD3, TECPR1, TECTA, TEK, TEKT3, TENM2, TEX264, TFEB, TFF3, TFPT, TFRC, TGFBRAP1, THBS1, THRSP, THSD1, THSD4, THSD7A, TIAM2, TICRR, TIE1, TIFAB, TIGIT, TIMD4, TIMM10, TIMM13, TIMM8A, TIMM8B, TIMP1, TINAGL1, TIPE2, TJP1, TJP2, TKT, TLE5, TLL1, TM4SF18, TMC4, TMEM102, TMEM121B, TMEM132C, TMEM141, TMEM147, TMEM150C, TMEM160, TMEM163, TMEM176A, TMEM176B, TMEM178A, TMEM184A, TMEM196, TMEM203, TMEM208, TMEM219, TMEM238, TMEM256, TMEM258, TMEM37, TMEM47, TMEM86A, TMSB10, TMSB4X, TMT1B, TMTC2, TMUB1, TNFAIP8L2-SCNM1, TNFRSF11B, TNFRSF18, TNFRSF25, TNFSF13B, TNFSF4, TNFSF8, TNFSF9, TNMD, TNN, TNNI2, TNNT1, TNRC6A, TNS2, TOGARAM1, TOMM7, TPGS1, TPI1, TPO, TPRA1, TPSAB1, TPSB2, TPSD1, TPSG1, TRAPPC1, TRAPPC2L, TRAPPC5, TRAPPC6A, TREH, TREM1, TREM2, TREX1, TRIM17, TRIM45, TRIM52, TRIM63, TRIM66, TRIO, TRIR, TRO, TRPC1, TRPC6, TRPV2, TRRAP, TSLIG1, TSNAXIP1, TSPAN10, TSPAN12, TSPAN13, TSPAN18, TSPAN2, TSPAN33, TSPAN4, TSPAN8, TSPO, TSPOAP1, TSPYL4, TSR3, TSSK3, TSSK4, TST, TSTD1, TSTD2, TTC14, TTLL3, TTLL7, TTN, TTYH1, TUB, TUBA1A, TUBA1C, TUBGCP6, TUSC2, TUT4, TWF2, TXN, TXNDC17, TXNDC5, TXNL4A, TYMP, TYROBP, UBA52, UBALD2, UBASH3A, UBD, UBE2F, UBE2M, UBE2S, UBL5, UBQLNL, UBXN10, UCN2, UCP2, UFL1, UNC45B, UNC5B, UNC5C, UNC93B1, UPK3A, UPK3BL1, UPP1, UQCC2, UQCC3, UQCC5, UQCR10, UQCR11, UQCRC1, UQCRQ, URB1, UROD, USF2, USHBP1, USP45, USP53, USP6, USP9Y, UTRN, UTS2B, UVSSA, UXT, VAC14, VAMP1, VAMP5, VAMP8, VAT1, VAV1, VCL, VEGFA, VEGFB, VIP, VIPR1, VMO1, VNN2, VPS13A, VPS18, VSIG2, VSIG4, WAS, WASF1, WASF3, WDR27, WDR83OS, WDR90, WEE1, WFDC3, WNK2, WNT10A, WNT5A, WNT9A, WSCD1, WWC2, XRCC3, XTBD1, YAP1, YBEY, YBX2, YDJC, YJU2, ZBTB16, ZBTB32, ZBTB35, ZBTB39, ZBTB40, ZCCHC18, ZDBF2, ZDHHC11, ZDHHC12, ZDHHC17, ZDHHC23, ZDHHC24, ZEB1, ZFP2, ZFPM1, ZG16B, ZKSCAN1, ZKSCAN8, ZMAT5, ZNF142, ZNF154, ZNF165, ZNF169, ZNF224, ZNF229, ZNF236, ZNF239, ZNF251, ZNF281, ZNF284, ZNF333, ZNF334, ZNF345, ZNF354B, ZNF354C, ZNF358, ZNF365, ZNF366, ZNF367, ZNF385A, ZNF385B, ZNF41, ZNF418, ZNF423, ZNF428, ZNF432, ZNF439, ZNF454, ZNF462, ZNF471, ZNF474, ZNF493, ZNF514, ZNF519, ZNF524, ZNF532, ZNF550, ZNF577, ZNF579, ZNF581, ZNF593, ZNF608, ZNF621, ZNF622, ZNF662, ZNF680, ZNF683, ZNF688, ZNF689, ZNF711, ZNF750, ZNF771, ZNF775, ZNF776, ZNF787, ZNF8, ZNF827, ZNF862, ZNF90, ZNHIT1, ZNHIT2, ZSCAN30, ZSWIM5
